Source: Rummagene, which extracts columns of genes from supplementary tables. Genes are given as human symbols even where the study used another organism, and not in the table's order.

Genes (7): C2 C3 C4A C5 C6 C7 C9
Column: RA-016-D5RA09611A.nxml-Table_2-No_1

Paper: PMC12890303
